Source: Rummagene, which extracts columns of genes from supplementary tables. Genes are given as human symbols even where the study used another organism, and not in the table's order.

Genes (5): ALKBH5 COL1A1 RCN1 XBP1 YTHDF2
Column: JOCD-24-e70177.nxml-TABLE_2-Gene

Paper: PMC11987481
